Paper: PMC13658607
Source: Rummagene, which extracts columns of genes from supplementary tables. Genes are given as human symbols even where the study used another organism, and not in the table's order.

Column: Table_1.docx-5-Gene
Genes (15): BCS1L CYC1 LYRM7 TTC19 UQCC1 UQCC2 UQCC3 UQCR10 UQCR11 UQCRB UQCRC1 UQCRC2 UQCRFS1 UQCRH UQCRQ
